Source: Rummagene, which extracts columns of genes from supplementary tables. Genes are given as human symbols even where the study used another organism, and not in the table's order.

Genes (8): GRK2 RGS10 RGS12 RGS16 RGS18 RGS2 RGS4 RGS5
Column: fendo-13-842421.nxml--Member
Caption: Interestingly, RGS12 is expressed in both osteoblasts and osteoclasts according to our findings ( **Table 1**)  The impact of RGS proteins on bone homeostasisPTH1RGPRC6ACasR, OGR1OGR1PTHrP

Paper: PMC9098968
